Paper: PMC8056216
Gene lists read by software from the paper's tables and supplementary files (Rummagene). Names were converted to human gene symbols, whatever the organism studied; row order is not kept.

Column: Table_1.xls-Sheet0-Symbol
Caption: through C.4, Figure 3 , top. Genes associated with each cluster were listed in **Supplementary Table 1**  Click here for additional data file
Genes (240): ACAD11, ACKR3, ACOT4, ACTL7A, ADGRG1, AGBL3, AHI1, AIP, ALDH1B1, AMOT, ANKRD13A, AOPEP, AP3S1, APCDD1, APTX, ARHGAP18, ARHGAP24, ARHGAP6, ARL4A, ARRB1, ASAH1, ATF3, ATF7IP, ATP8A1, B3GALT6, BAZ2B, BCHE, BCL2L11, BLOC1S4, BRDT, C5AR2, CAMK2D, CAV3, CCR8, CD200R1, CD47, CD55, CEBPB, CFD, CLPB, COBLL1, COL27A1, COX5A, COX7C, CREG1, CTTNBP2NL, CXCL13, DCTN6, DENND4C, DIMT1, DKK4, DPY19L3, DSPP, DUSP4, DZIP3, E2F5, EAPP, EEA1, EEF1E1, EHD3, EID2, EIF3I, EIF5, ERCC8, ESPN, ETV6, EVX1, EXOG, FAIM, FAM120B, FBXW10, FBXW11, FCHSD2, FCRL1, FKBP15, FRA10AC1, FTH1, FZD8, GLA, GLE1, GM2A, GOLGA2, GRAMD1A, GRAMD2B, GZMA, H4C14, H4C15, HAUS6, HIGD1C, HMGCS1, HOMER1, HOXA10, HSD17B7, ICA1, IFT57, IFT74, IL13RA2, IL21R, IL26, IMPA2, ITGA6, ITGA7, JUN, KCNV2, KCTD1, KDM3A, KMT5A, LAIR2, LAMTOR1, LATS1, LDLR, LEPROTL1, LRPPRC, LSM8, LSS, LY9, MALT1, MAN2A1, MAP2K1, MARS2, MAT2B, MCM9, MICAL1, MIOS, MMD, MRPL17, MRPS12, MTX1, MVK, MYH9, NAALADL2, NABP2, NCOA3, NDN, NDUFA3, NELFE, NEXN, NFKB1, NFKBIB, NHP2, NIF3L1, NKX3-2, NLN, NOP9, NPW, NR0B1, NR2C2, NSUN3, NUDT13, NUP214, ODF2, OGA, OMP, OTUB1, P2RX5, PAF1, PCBP4, PDCD2L, PDCD5, PDSS2, PEX19, PEX3, PIM2, PITPNM1, POLR2I, POPDC2, PORCN, PPAT, PPIL4, PPP1R12A, PPP1R12B, PPP2R2D, PRDX1, PRDX4, PSMA7, PSMB5, PSME1, RABGEF1, RAD17, RAD18, RAET1L, RCE1, RDH5, RIOX1, SARAF, SCAF8, SCARA5, SELENOS, SENP6, SENP7, SESN3, SETD3, SETD5, SGPP1, SIVA1, SLC25A15, SLC45A3, SLC5A1, SNX18, SOX13, SRP54, STARD13, STPG4, STXBP4, SUSD3, SYNCRIP, TAB2, TG, THOC3, TINF2, TM4SF4, TMEM223, TMEM8B, TMPRSS11D, TNFRSF11B, TNKS, TRA2A, TRAF3IP2, TRIM28, TRPC6, TSEN34, TSPYL5, UBL4A, ULBP2, UNC93B1, UPK1A, USP20, USP54, UTRN, VAV2, VTI1B, XPNPEP1, ZBED2, ZBTB20, ZBTB43, ZDHHC14, ZNF292, ZNF443, ZNF774, ZNF827
